Paper: PMC8508782
Gene lists read by software from the paper's tables and supplementary files (Rummagene). Names were converted to human gene symbols, whatever the organism studied; row order is not kept.

Column: fgene-12-690990.nxml--Gene
Caption: of connectivity, namely CDK1, CCNB1, MAD2L1, CEP55, TPX2, MELK, TRIP13, KIF4A, PRC1 and ANLN (**Table 1**)  Top 10 hub genes with higher degree of connectivityCDK1CCNB1MAD2L1CEP55TPX2MELKTRIP13KIF4APRC1ANLN
Genes (10): ANLN, CCNB1, CDK1, CEP55, KIF4A, MAD2L1, MELK, PRC1, TPX2, TRIP13
